Paper: PMC6362408
Source: Rummagene, which extracts columns of genes from supplementary tables. Genes are given as human symbols even where the study used another organism, and not in the table's order.

Column: fimmu-09-03169.nxml--Antibody
Caption: resting and activated NK cell populations, 1.5 × 105 NK cells were added to 1**2**  Monoclonal antibody panel 2DNAM-1NKG2DCD56CD16NKp46GITRCD3CD19OX40LIVE/DEAD™
Genes (6): CD19 CD226 KLRK1 NCAM1 TNFRSF4 TNFRSF18
